Paper: PMC3408420
Source: Rummagene, which extracts columns of genes from supplementary tables. Genes are given as human symbols even where the study used another organism, and not in the table's order.

Column: supp_E11-11-0947_CombinedSupMats.pdf-6-NCoR
Caption: Supplemental Materials
Genes (7): CXCL10, CXCL12, GAPDH, IFIT1, MMP2, OGFR, TPM4

Column: supp_E11-11-0947_CombinedSupMats.pdf-7-CK2a
Caption: Supplemental Materials
Genes (6): CXCL10, CXCL12, IFIT1, MMP2, OGFR, TPM4
